Paper: PMC12504859
Gene lists read by software from the paper's tables and supplementary files (Rummagene). Names were converted to human gene symbols, whatever the organism studied; row order is not kept.

Column: dvaf025.nxml-Table_1-Gene
Genes (12): SLC6A4, CRHR1, BDNF, IGF2, MAOA, DRD2, PRTFDC1, NR3C1, FKBP5, KDM1A, ADCYAP1, BRSK2
